Paper: PMC6477921
Gene lists read by software from the paper's tables and supplementary files (Rummagene). Names were converted to human gene symbols, whatever the organism studied; row order is not kept.

Column: v1.xml-Table_1-Gene
Genes (12): GAD1, GABRA2, APP, SP1, HOXA1, NEUROD1, GCFC2, STK11, NEUROD2, SYK, RUNX3, PGR

Column: v1.xml-Table_4-Gene
Genes (13): APP, SP1, DNMT1, BDNF, APOE, MTHFR, NFKB1, GCFC2, PSEN1, PTPA, BACE1, ANK1, CREB1

Column: v1.xml-Table_5-Gene
Genes (5): FANCC, STX1B, SNCA, GPNMB, TNKS2
